Paper: PMC3751564
Source: Rummagene, which extracts columns of genes from supplementary tables. Genes are given as human symbols even where the study used another organism, and not in the table's order.

Column: 1757-2215-6-57.pdf-2-C5
Genes (11): C12orf57, DIO3, ACKR2, MAB21L3, C7, UBA7, DIO2, C9, CENPX, ARHGEF15, C6

Column: 1757-2215-6-57.pdf-3-E7
Genes (14): F8, F9, CLIC1, C6orf47, MSH5, F3, ATP5PF, F10, F2, GPANK1, PRB3, F7, F5, BAG6
